Paper: PMC7882885
Source: Rummagene, which extracts columns of genes from supplementary tables. Genes are given as human symbols even where the study used another organism, and not in the table's order.

Column: ol-21-04-12510.nxml--Gene
Caption: samples were evaluated using the 2−ΔΔCq method (19). The primer sequences are listed in **Table I**  Sequences of the primersTP63ForwardReverseKRT5CEACAM6SFTPBACTBSLC25A6
Genes (6): ACTB CEACAM6 KRT5 SFTPB SLC25A6 TP63
